Paper: PMC11064998
Source: Rummagene, which extracts columns of genes from supplementary tables. Genes are given as human symbols even where the study used another organism, and not in the table's order.

Column: nihpp-2024.04.18.24305861v1.nxml-Table_1-Gene
Genes (8): ATP7B, CACNA2D2, COL27A1, DENND2C, MPO, P2RX7, PIGQ, SQSTM1
